Paper: PMC3235967
Source: Rummagene, which extracts columns of genes from supplementary tables. Genes are given as human symbols even where the study used another organism, and not in the table's order.

Column: 1471-2350-12-153.nxml--Gene; 1471-2350-12-153.nxml--Unnamed_0
Caption: were in HWE. Associations were observed in three of the 16 genes tested. Table **3**  Genotype frequencies of the analyzed SNPsGeneADIPOQCILPCOL9A2COL9A3COL11A2COL22A1IL1AIL1BIL1F10IL6LEPRMMP9MMP10SKTTHBS2VDR
Genes (16): ADIPOQ CILP COL11A2 COL22A1 COL9A2 COL9A3 IL1A IL1B IL38 IL6 KIAA1217 LEPR MMP10 MMP9 THBS2 VDR
